Paper: PMC9647977
Gene lists read by software from the paper's tables and supplementary files (Rummagene). Names were converted to human gene symbols, whatever the organism studied; row order is not kept.

Column: 12864_2022_8963_MOESM2_ESM.xlsx-Table_S6-Unnamed_9
Caption: In addition, we re-sequenced 52 genomes (depth of coverage range: 3-24X; average = **1**)  Additional file 2
Genes (418): CTNND1, CD80, SLC38A6, DDX10, KCNK9, DNAJC16, RCN2, IL5RA, FASTKD5, FLNB, SLIT3, ZNF76, UBOX5, DNAI3, MRC1, TMEM177, HERC3, RAG1, SLC4A4, LRBA, DENND1A, MCMDC2, TRMT9B, NBEAL1, CIPC, CDS2, GOLGA5, DENND4A, NRDC, GALNT11, RBPJL, CEP15, RIPOR2, AFG1L, NPHP1, SLC7A2, SNX7, C18orf21, ZNF106, CD101, RHBDL3, NT5E, RNPC3, NES, DNMBP, LMAN1, FBXO31, KLHL38, MDM2, PIGN, HIVEP1, CCDC170, CASP9, BRCA2, LRRN3, CFAP65, MRPL22, LIG3, ALK, PAMR1, SOX5, CFAP44, SLC35D4, TMEM260, CPAP, RIN2, UTRN, MYL3, LNX1, MRPL48, RNF6, YWHAB, SLC37A4, ALKBH8, NUDCD1, TRAPPC10, RNF169, PGBD5, ACAD10, GPR155, UBE3D, NIBAN1, HTR2B, MAP7D2, PPP1R1C, NUBPL, PCNX4, POP1, SH2D1B, FADS1, PDPR, KLHL6, MICU2, ZHX2, NOD1, SPG21, USPL1, PKNOX1, UBAP1L, NHLRC2, ZNF512B, REXO5, AVPR1B, TBX20, MAP7, RGS11, LRRC8D, ADNP2, GTPBP6, MTUS1, PHTF1, SH3TC1, THSD7B, GJA8, SEC31A, IFNGR1, POGLUT3, ORM2, MAP3K7CL, SETX, GTF3C2, LRRC34, ARHGEF26, LCT, ADGRG2, ADAMTSL2, ATF1, SPATA20, NCOA3, ST6GALNAC1, IGHMBP2, CCDC85A, PLCL1, MRM2, ZGRF1, FANCB, ZNF407, NKD1, PPP2R3A, MAST3, NEMP2, GDAP1L1, MAP3K9, HMGXB3, ASTE1, HNMT, SH2B2, COLEC12, PLEKHM1, ZBTB33, GARRE1, PTPRM, GLRA3, PARP16, TULP4, MUTYH, MRPS7, RAB3B, GRHL3, PRRG4, CD99L2, NSDHL, PURG, ATP8A2, NIPAL3, BTD, AMOT, SORBS1, TCHP, ZBTB8A, CEBPZ, GPR146, ADRA1D, NUDT13, PHF11, MAB21L3, GJC2, XKR4, PAPPA2, MIPOL1, NDST4, BRAT1, GOLGA1, N4BP1, TNNI3K, BBS9, SLIT2, PRDM1, DGKG, TAB2, GPA33, SLC29A3, ALDH2, TTK, MAGI1, CYP7A1, RXFP1, CCN1, MYO1E, CHAMP1, SAP30BP, PHACTR2, PACS2, ATP7B, TFB1M, TELO2, HERPUD1, ARHGAP17, HELB, MTHFD1L, MAEL, ATRNL1, LOXL4, MCM10, SLC25A27, INTS15, KMT2C, EFHC2, KIAA1755, SULF2, SYNPO2L, HECTD4, MGAT3, HYOU1, EDRF1, TBX6, IL36R, ACMSD, ABCA4, GPC1, CX3CR1, TBC1D7, PHB2, FRY, WBP1L, CEP63, NID1, APCDD1L, RGL1, TRIM45, CDKL5, ARHGAP19, DLG5, GOLGA3, RNF17, POGLUT2, FLT1, CCNT2, PRICKLE1, ZBTB46, PLOD2, NCOA7, ZNF335, PAPLN, HELZ2, SHMT2, PKD2L1, ACOX3, LONP2, CASP8AP2, EEF1AKMT2, RYK, MATN3, COL24A1, CCR9, NCDN, FIG4, STK11IP, GDPD1, BTBD9, UBR2, TRPC4AP, DHRS12, MASTL, GBF1, SPRTN, TNFRSF11B, CDH23, LSG1, ST8SIA6, PIKFYVE, SLITRK4, MAD1L1, CRIP1, AMBRA1, KCNC4, DISP2, SLMAP, CD74, UBXN10, KANK4, SYCP1, SLC67A2, ELF1, ATAD5, WDR43, SPINT1, ACP3, DOLPP1, DIPK2B, ASAH2, CAPN9, MME, CHADL, UROC1, NCAM2, PWP2, VCPIP1, PLA2G7, FGFRL1, MLH3, HOGA1, PCNX2, SLC41A3, LTBP2, APOH, UBASH3B, NMNAT3, TBC1D31, FAM110B, ANKS1B, TBC1D32, BTAF1, TM6SF1, HSD3B7, COG2, GPR148, AREL1, SLC26A7, IBTK, IL1R1, NIPAL1, CCDC30, APBB1IP, MIDEAS, DCPS, RASAL2, BCO2, EXTL3, EEF1AKMT1, DTX2, UBXN7, DHRS7, CAPN14, MCTP2, RSPH3, HEG1, SCAI, CEP104, GPATCH1, UTP20, TYW5, BLTP1, FAM20A, KDM3A, RNF103, WDTC1, MAML3, DNAH5, XPC, CDX1, ARMC2, SANBR, STIL, TLN2, USP44, TFAP2C, TBCE, CRISPLD2, TMEM200A, SPTBN5, FZD3, PDK1, FLT4, MALSU1, RAD21L1, STING1, KBTBD12, ABCC5, SLC40A1, CD164, ZNF516, CNDP1, ARHGAP18, MAOB, GGPS1, ELAPOR2, SBF2, CD2AP, AARS2, BICC1, PLEKHS1, FAM135B, CYB561, ANKS4B, NUDT6, CDC27, CBR4, NAA25, MAP3K13, MRPL19, HMX1, BAZ1B, FAM13A, ORC1, DENND3, FIGNL1, KHDC4, QPCT, NDUFS1, SSH2, MEGF11, HHLA2, PPP1R26, AMDHD1, ENPP4, TLCD5, SOCS6
